Paper: PMC7380071
Source: Rummagene, which extracts columns of genes from supplementary tables. Genes are given as human symbols even where the study used another organism, and not in the table's order.

Column: fphys-11-00850.nxml--Gene
Caption: key genes involved in autophagy (mTOR, ULK1, BECN1, ATG12, ATG5, ATG7, p62/SQSTM1, RAB7A, GABARAP) (**Table 2**)  Gene, Protein name and Function are derived from https://www.uniprot.orgLysosomes related genesLAMP1LAMP2CTSDNPC1ATP6V1B2TFEBAutophagy related geneMTORULK1BECN1ATG12ATG5ATG7P62/SQSTM1RAB7AGABARAPHepatocyte markersAFPALBTTRHousekeeping genesTUBBHIST1H3A
Genes (19): ATG7, CTSD, ATG5, TUBB, RAB7A, H3C1, ALB, LAMP1, LAMP2, AFP, TTR, GABARAP, TFEB, BECN1, ATG12, NPC1, MTOR, ATP6V1B2, ULK1
